Source: Rummagene, which extracts columns of genes from supplementary tables. Genes are given as human symbols even where the study used another organism, and not in the table's order.

Genes (38): ACTA2, ALOX5AP, ANXA1, C1QC, CALCRL, CCL2, CCN1, CD68, CD74, CD86, CD9, CH25H, CHI3L1, CLEC5A, CRK, CTSL, CXCR4, CYTL1, DAB2, FAS, GBP1, GFAP, GPNMB, GPR34, HLA-B, NLRP1, NUPR1, P2RY13, PDPN, RELT, S100A10, SERPINE1, SERPINH1, SP1, STAT6, TGFB1, TNFAIP2, TREM2
Column: Table2.docx-0-Representative_Marker_Genes

Genes (24): ADGRG5, BIN1, CD163, CLDN11, CLU, ENOX1, F13A1, FREM2, GLUL, GRIA2, LRP8, MAP1B, MAPT, MOG, MT3, NFASC, NRGN, P2RY14, RHOJ, S100B, SHROOM4, SPARCL1, TXNIP, VEGFC
Column: Table3.docx-0-Representative_Marker_Genes

Genes (12): ARG1, CCL22, CD80, CD86, IL10, IL1B, MRC1, NOS2, P2RY12, TGFB1, TNF, TREM2
Column: Table4.docx-0-Representative_Marker_Genes

Paper: PMC12477015
